Paper: PMC4823071
Gene lists read by software from the paper's tables and supplementary files (Rummagene). Names were converted to human gene symbols, whatever the organism studied; row order is not kept.

Column: oncotarget-07-2780.nxml--Target
Caption: the cell cycle related changes, E2K was performed. A protein-protein interaction (PPI) network of **1**  Potentially useful drugs to target invasive cervical cancer based on in silico pathway analysisABL1AKT1ATMATRCSNK2A1/CSNK2A2:TRRAPHIPK2MAPK1/3MAPK14RPS6KA1
Genes (8): ABL1 AKT1 ATM ATR HIPK2 MAPK14 RPS6KA1 TRRAP
